Paper: PMC10990287
Gene lists read by software from the paper's tables and supplementary files (Rummagene). Names were converted to human gene symbols, whatever the organism studied; row order is not kept.

Column: sciadv.adl0389_sm.pdf-0-Top_25_Genes_Correlated_with
Genes (20): ATP5F1B, CYB5B, ERCC8, GHITM, GTPBP8, HCCS, HIGD1A, IMMT, MIMS1, MRPL35, MRPL47, MRPS30, MTX2, NCOA4, NDUFA5, PHB1, SLC25A3, TIMM17A, UBA5, VDAC2
